Paper: PMC7873209
Source: Rummagene, which extracts columns of genes from supplementary tables. Genes are given as human symbols even where the study used another organism, and not in the table's order.

Column: 41467_2021_20897_MOESM5_ESM.xlsx-Cell_Level_Data-cluster; 41467_2021_20897_MOESM8_ESM.xlsx-Pairwise_Total_Expression-name2; 41467_2021_20897_MOESM8_ESM.xlsx-Autosome_Ratio_p-values-cluster; 41467_2021_20897_MOESM8_ESM.xlsx-Pairwise_Autosome_Ratios-name2
Caption: the 3rd instar larval testis, showing germline cell types spermatogonia (G); early- (E1o), middle- (E**2**)  Supplementary Dataset 2
Genes (6): C2 C3 C4A IRF6 OCA2 TBXT

Column: 41467_2021_20897_MOESM5_ESM.xlsx-GSEA_Male-biased_expressed_gen-name2
Caption: the 3rd instar larval testis, showing germline cell types spermatogonia (G); early- (E1o), middle- (E**2**)  Supplementary Dataset 2
Genes (5): C2 C3 C4A OCA2 TBXT

Column: 41467_2021_20897_MOESM8_ESM.xlsx-Pairwise_Total_Expression-name1; 41467_2021_20897_MOESM8_ESM.xlsx-Pairwise_Autosome_Ratios-name1
Caption: all the other cell types from the single cell dataset (Fig. 3, Supplementary Dataset **5**)  Supplementary Dataset 5
Genes (5): C2 C3 C4A IRF6 TBXT
